Paper: PMC7076158 (part 4 of 7)
Gene lists read by software from the paper's tables and supplementary files (Rummagene). Names were converted to human gene symbols, whatever the organism studied; row order is not kept.

Column: Table_1.XLS-T05_CIRI_Predict-Symbol
Caption: generated for each sample with different regions of the genome (Figure 1A). The CIRI (**Supplementary Table S1**)  Click here for additional data file
Genes (2488): AARS1, AASDH, AATF, ABCA13, ABCA3, ABCA5, ABCB10, ABCB6, ABCC1, ABCC4, ABCC5, ABCD3, ABCG2, ABHD12B, ABHD18, ABHD2, ABHD3, ABI1, ABL2, ABR, ACACA, ACAP1, ACAP2, ACER2, ACER3, ACOT8, ACSF3, ACSL3, ACSL6, ACSM1, ACSS1, ACTR3, ACTR8, ACVR2A, ACYP2, ADAM22, ADAMTS17, ADAMTSL5, ADARB1, ADCK1, ADCY7, ADCY9, ADD1, ADD3, ADGRA3, ADGRE2, ADGRE3, ADGRE5, ADIPOR2, ADNP, ADPGK, AFF1, AFF4, AFG3L2, AFTPH, AGAP3, AGFG1, AGGF1, AGK, AGO2, AGO3, AGO4, AGPAT3, AGPAT4, AGTPBP1, AHCTF1, AHI1, AIFM2, AIMP2, AK2, AK3, AKAP10, AKAP7, AKAP8L, AKAP9, AKR1E2, AKT2, ALAS1, ALDH9A1, ALG6, ALG8, ALG9, ALKBH4, ALKBH5, ALS2, AMBRA1, AMD1, AMFR, AMMECR1, AMMECR1L, AMPD3, AMY2B, ANAPC1, ANK1, ANKH, ANKHD1, ANKHD1-EIF4EBP3, ANKIB1, ANKLE2, ANKRD11, ANKRD13C, ANKRD17, ANKRD18A, ANKRD27, ANKRD28, ANKRD44, ANKRD46, ANO10, ANO6, ANP32B, ANP32E, ANXA7, AOAH, AP1B1, AP1G1, AP2A2, AP2B1, AP3D1, APAF1, APBA2, APBB1IP, APLF, APOBEC3A, APOOL, APPBP2, ARAP2, ARCN1, AREL1, ARFGAP3, ARFGEF2, ARHGAP10, ARHGAP11A, ARHGAP11B, ARHGAP12, ARHGAP19, ARHGAP21, ARHGAP24, ARHGAP26, ARHGEF12, ARHGEF19, ARHGEF3, ARHGEF37, ARHGEF7, ARHGEF9, ARID1A, ARID1B, ARID2, ARID3A, ARIH1, ARL8B, ARMC8, ARMH3, ARNT, ARRDC2, ARRDC5, ARSD, ARSG, ART4, ASAP1, ASCC2, ASH1L, ASH2L, ASXL1, ASXL2, ATAD2, ATAD2B, ATAD5, ATE1, ATF1, ATF2, ATF6, ATF7IP, ATG14, ATG16L1, ATG2B, ATG4B, ATG4C, ATG7, ATM, ATOSA, ATP10A, ATP11A, ATP11B, ATP13A1, ATP13A3, ATP23, ATP2B4, ATP2C1, ATP5F1C, ATP6V0A1, ATP6V1E1, ATP6V1H, ATP7A, ATP8A1, ATP8B1, ATP8B4, ATP9A, ATP9B, ATRX, ATXN1, ATXN10, ATXN2, ATXN7, ATXN7L1, AURKA, AVL9, AXIN1, BABAM1, BACE2, BACH1, BANP, BARD1, BAZ1A, BAZ1B, BAZ2A, BAZ2B, BBOF1, BBS7, BBS9, BCAS3, BCL11B, BCL2, BCL7B, BFAR, BICRAL, BIN2, BIRC6, BLTP3A, BMP2K, BMPR2, BORA, BPTF, BRAF, BRAP, BRCA1, BRD1, BRD4, BRF1, BRIP1, BRIX1, BROX, BRPF3, BRWD1, BRWD3, BSDC1, BTAF1, BTN2A2, BTRC, BUB1, BUD13, BUD23, C19orf44, C1GALT1, C1orf50, C21orf58, C2CD3, C2orf42, C5orf15, C6orf136, C6orf89, CA1, CAB39, CACNA1C, CACNA1D, CACTIN, CACUL1, CAMK1, CAMK1D, CAMKK2, CAMKMT, CAMLG, CAMSAP1, CANX, CAPN7, CAPRIN1, CAPRIN2, CAPZA1, CARF, CARHSP1, CARM1, CARNMT1, CASP2, CAST, CASTOR2, CAT, CATSPERG, CBFA2T2, CBFB, CBL, CBLB, CBX5, CC2D1A, CCAR1, CCDC126, CCDC134, CCDC15, CCDC18, CCDC180, CCDC22, CCDC47, CCDC66, CCDC88C, CCDC9, CCDC91, CCNB1, CCNE2, CCNY, CCNYL1, CCSER2, CCT2, CCT4, CCZ1, CCZ1B, CD109, CD226, CD244, CD28, CD36, CD44, CD53, CD99L2, CDC14A, CDC14B, CDC27, CDC42, CDC42BPA, CDC42SE2, CDC7, CDCA8, CDH1, CDK16, CDK17, CDK19, CDK5RAP2, CDK7, CDK8, CDKL1, CDKL3, CDKN3, CDR2, CDYL, CELF1, CELF2, CEMIP2, CENPI, CENPK, CENPL, CEP128, CEP135, CEP162, CEP192, CEP20, CEP350, CEP57L1, CEP72, CEP85, CEP89, CEP97, CEPT1, CERS2, CERS5, CERS6, CES2, CFAP70, CFDP1, CFLAR, CHD1L, CHD2, CHD6, CHD8, CHD9, CHEK1, CHEK2, CHFR, CHID1, CHPT1, CHST12, CHST15, CHSY1, CIZ1, CKAP5, CLASP1, CLASP2, CLDN15, CLEC16A, CLEC2D, CLIC2, CLIP1, CLIP2, CLIP4, CLK1, CLK3, CLN6, CLNS1A, CLPTM1, CLPX, CLTC, CMC1, CMTM3, CMTM7, CMTR1, CNIH4, CNOT1, CNOT10, CNOT11, CNOT2, CNOT3, CNOT4, CNOT6, CNOT6L, CNOT8, CNOT9, CNST, CNTLN, CNTRL, CNTROB, COA1, COCH, COG1, COG2, COG3, COG4, COG5, COG6, COMMD10, COP1, COPA, COPG1, COPS3, COPS7A, COQ8B, CORO1C, COX18, CPD, CPEB3, CPEB4, CPNE1, CPNE2, CPNE3, CPSF2, CPSF6, CPT1A, CR1, CR1L, CRAMP1, CRBN, CREB1, CREB3L2, CREBBP, CREBRF, CRIM1, CRK, CRKL, CRLF3, CRLS1, CRPPA, CRTC3, CRY1, CRY2, CSDE1, CSE1L, CSF2RA, CSGALNACT1, CSNK1G3, CSPP1, CSRP1, CTBP1, CTBP2, CTC1, CTCF, CTDP1, CTIF, CTNNA1, CTNNB1, CTNNBIP1, CTNND1, CTPS1, CTTN, CUL3, CUL9, CUX1, CYB561A3, CYBRD1, CYSTM1, DACH1, DAGLB, DAP3, DAZAP1, DAZAP2, DBT, DCAF11, DCAF17, DCAF5, DCAF6, DCAF7, DCK, DCLRE1B, DCP1A, DCP2, DCTN6, DCUN1D4, DDB1, DDI2, DDX1, DDX19A, DDX3Y, DDX49, DDX52, DDX6, DDX60, DECR1, DEF6, DENND10, DENND1A, DENND1B, DENND3, DENND4A, DENND4C, DENND6A, DEPDC1B, DEPDC5, DERL1, DGCR8, DGKD, DGKG, DHDDS, DHRS3, DHRS7, DHRSX, DHTKD1, DHX29, DHX30, DHX33, DHX34, DHX37, DHX8, DHX9, DIAPH1, DIAPH3, DICER1, DIP2A, DIPK2A, DIS3L2, DISC1, DLAT, DLG1, DLG5, DMTF1, DMTN, DMXL2, DNA2, DNAAF5, DNAI4, DNAJA4, DNAJB12, DNAJB6, DNAJC11, DNAJC16, DNAJC5, DNAJC6, DNASE2, DNM3, DNMT1, DNMT3B, DOCK11, DOCK5, DOCK7, DOCK8, DOP1B, DOT1L, DPF3, DPH7, DPP3, DPP8, DPP9, DPY19L1, DPYD, DRAM1, DROSHA, DSTYK, DTHD1, DTL, DTNB, DTWD2, DUSP16, DUSP6, DYM, DYNC1H1, DYNC2LI1, DYRK1A, DYSF, DZIP3, E2F1, E2F2, ECD, ECE1, ECPAS, ECSIT, ECT2, EDC3, EDEM1, EDEM3, EDIL3, EEF1AKMT1, EEF2K, EEFSEC, EEIG1, EEPD1, EFCAB13, EFCAB14, EFR3A, EHMT1, EHMT2, EIF1AD, EIF1B, EIF2AK1, EIF2AK2, EIF2S2, EIF3A, EIF3B, EIF3D, EIF4A2, EIF4B, EIF4E3, EIF4ENIF1, EIF4G3, ELAC2, ELF1, ELF2, ELF4, ELK4, ELL2, ELMOD3, ELOVL5, EMB, EMC3, EMILIN2, EML2, EML4, EMSY, ENGASE, ENSA, ENTPD5, EP300, EPB41, EPC1, EPCAM, EPG5, EPHB4, EPN2, EPRS1, EPS15, EPS15L1, EPSTI1, ERBB2, ERBIN, ERC1, ERCC1, ERCC2, ERCC6, ERI1, ERI3, ERICH1, ERMARD, ERN1, ERP44, ESCO2, ESYT2, ETFA, ETNK1, ETS1, ETV6, EVA1C, EVC2, EVI5, EXO1, EXOC6B, EXOSC1, EXOSC10, EXTL3, EYA3, EZH1, EZH2, EZR, FADS1, FAF1, FAM110A, FAM114A2, FAM117A, FAM117B, FAM120A, FAM120B, FAM120C, FAM13A, FAM13B, FAM168B, FAM193A, FAM193B, FAM20B, FAM216A, FAM53A, FAM53B, FAN1, FANCA, FANCB, FANCC, FANCL, FAR2, FARP2, FARSA, FASTKD1, FAT1, FBH1, FBRS, FBRSL1, FBXL13, FBXL17, FBXL20, FBXL3, FBXL4, FBXO11, FBXO24, FBXO33, FBXO7, FBXO9, FBXW4, FBXW7, FCAR, FCHO1, FCHO2, FCSK, FDFT1, FECH, FEM1C, FGD3, FGD4, FGFR1OP2, FGGY, FHDC1, FHIP1B, FHIP2A, FIP1L1, FKBP5, FKBP8, FLACC1, FLCN, FLI1, FLNB, FLT3LG, FLVCR1, FNBP1L, FNBP4, FNDC3A, FNDC3B, FNIP1, FNIP2, FNTA, FOCAD, FOXJ2, FOXJ3, FOXK2, FOXM1, FOXN2, FOXN3, FOXO1, FOXO3, FOXP1, FOXRED1, FRMD4A, FRY, FRYL, FTO, FUBP3, FUT8, FXR1, FXR2, FYB1, G2E3, GAB1, GAB3, GABPB1, GABPB2, GADD45GIP1, GALK2, GALNT10, GALNT2, GALNT7, GANAB, GAPVD1, GARIN1A, GARRE1, GART, GATAD2A, GATAD2B, GBA1, GBF1, GCAT, GCLC, GCLM, GCN1, GCNT2, GDAP2, GDI2, GFM2, GFOD2, GGA1, GGA3, GGPS1, GIGYF2, GIMAP8, GIN1, GINM1, GK, GLCCI1, GLE1, GLG1, GLT1D1, GLYR1, GMEB1, GMIP, GMNN, GMPR, GMPS, GNAI2, GNAI3, GNAQ, GNB1, GNB4, GNG7, GOLGA4, GOLM1, GOLPH3, GON4L, GOSR1, GPAT4, GPATCH1, GPATCH2L, GPBP1, GPBP1L1, GPCPD1, GPD2, GPHN, GPR107, GPR137B, GPR180, GPR55, GPSM2, GRAMD1A, GRAMD4, GRB10, GRHPR, GRK5, GSAP, GSDMB, GSE1, GSK3B, GSPT1, GSR, GSS, GSTK1, GTF2E1, GTF3C2, GTF3C5, GUCD1, GUCY1B1, GUSB, GYPB, GYS1, HABP4, HACD1, HACL1, HADHA, HADHB, HAGH, HAL, HAT1, HAUS1, HAUS2, HAUS3, HAUS4, HAUS6, HBP1, HCST, HDAC1, HDAC4, HDAC5, HDAC9, HEATR5A, HEATR5B, HECTD1, HECTD2, HECTD4, HELLS, HELZ, HEPACAM2, HERC1, HERC4, HERPUD2, HGS, HGSNAT, HIBADH, HINFP, HIP1, HIPK1, HIPK2, HIPK3, HIRA, HIVEP2, HIVEP3, HK1, HMBOX1, HMGCL, HMMR, HNRNPC, HNRNPD, HNRNPH1, HNRNPLL, HNRNPM, HP1BP3, HPCAL1, HPS1, HPS4, HPS5, HROB, HS3ST3B1, HTT, HUWE1, HYCC1, HYCC2, IBTK, ICE2, IDE, IDH2, IFFO1, IFI16, IFNAR1, IFNGR2, IFT122, IFT38, IFT46, IFT52, IGF1R, IGF2BP2, IGF2R, IKBKB, IKZF1, IL12RB1, IL15RA, IL21R, IL27RA, IL3RA, IL40, IL4R, IL6R, ILKAP, ILRUN, IMMP1L, IMMP2L, INCENP, INO80, INO80C, INO80D, INPP5B, INSR, INTS14, INTS2, INTS6, INTS6L, INTS7, INTS8, INTU, IPO13, IPO7, IPO9, IQCB1, IQCK, IQGAP3, IQSEC1, IRAG2, IRAK3, ISOC1, IST1, ITCH, ITFG1, ITFG2, ITGA4, ITGAL, ITGAM, ITGAX, ITGB3BP, ITM2B, ITPA, ITSN1, ITSN2, JARID2, JAZF1, KANK2, KANSL1, KANSL1L, KANSL2, KANSL3, KAT2B, KAT6A, KAT6B, KATNAL1, KBTBD2, KCMF1, KCNN4, KCNQ1, KDELR2, KDM1A, KDM1B, KDM3B, KDM4B, KDM4C, KDM5D, KDM6A, KDM7A, KDM8, KEAP1, KEL, KHDC4, KIAA0232, KIAA0319L, KIAA1191, KIF13A, KIF15, KIF18A, KIF18B, KIF1B, KIF21B, KIF23, KIFAP3, KIFC1, KLF12, KLHDC10, KLHDC2, KLHDC4, KLHL2, KLHL24, KLHL28, KLHL5, KLHL7, KLHL8, KLRD1, KMT2A, KMT2C, KMT2D, KMT2E, KMT5A, KMT5B, KNL1, KNTC1, KPNA3, KPNA5, KRABD5, KREMEN1, KRIT1, LAMP1, LARP1, LARP1B, LARP4, LARP4B, LATS1, LBR, LCK, LCOR, LCORL, LDLR, LDLRAD3, LDLRAD4, LEPR, LEPROTL1, LETMD1, LIG1, LIMK1, LIN52, LIN54, LIN9, LIX1, LLGL2, LMBR1, LMBR1L, LMBRD1, LMF1, LMO2, LMTK2, LNPK, LNX2, LONP1, LONP2, LPAR1, LPAR3, LPCAT1, LPCAT3, LPP, LRBA, LRCH3, LRR1, LRRC28, LRRC41, LRRC58, LRRFIP2, LRRK1, LRWD1, LSM14A, LTBP1, LTBP4, LTN1, LUC7L3, LYPLA1, LYST, LZIC, MACO1, MAD1L1, MADD, MAGED1, MAML1, MAN1A2, MAN2A1, MAN2B2, MANBA, MAP2K1, MAP2K4, MAP3K1, MAP3K14, MAP3K2, MAP3K5, MAP3K7CL, MAP4K4, MAP4K5, MAPK1, MAPK8, MAPK8IP3, MAPK9, MARF1, MARK3, MARK4, MARVELD3, MAST2, MAST3, MASTL, MATR3, MAU2, MAZ, MBNL1, MBNL2, MBNL3, MBOAT1, MBOAT2, MBTD1, MCCC1, MCFD2, MCM3AP, MCM4, MCM8, MCTP1, MCTP2, MCU, MCUB, MDM2, MDN1, ME2, MECP2, MED1, MED12L, MED13, MED13L, MED14, MED15, MED17, MED23, MED24, MED27, MED28, MED29, MEF2A, MEF2C, MEF2D, MEGF8, MEGF9, MEIS1, MELK, MEMO1, METTL15, METTL25, METTL3, METTL4, METTL6, METTL9, MFN2, MFSD11, MFSD8, MGA, MGAM, MGAT5, MGLL, MGME1, MGRN1, MGST2, MIB1, MICAL1, MICAL3, MICU1, MID2, MIER2, MIGA1, MINDY3, MINPP1, MIS18BP1, MITD1, MKLN1, MLLT1, MLLT10, MLLT3, MLYCD, MMD, MMS19, MMS22L, MNT, MOB1B, MOB2, MON2, MORC3, MPHOSPH9, MPP1, MR1, MRPL2, MRPL22, MRPL30, MRPL37, MRPL47, MSANTD3, MSH3, MSH5, MTBP, MTCH2, MTG2, MTHFR, MTMR14, MTMR3, MTMR6, MTO1, MTOR, MTPAP, MTR, MTRF1, MVB12B, MVK, MVP, MX2, MYBL1, MYBL2, MYCBP2, MYH10, MYH11, MYO19, MYO1D, MYO1F, MYO9B, N4BP2L2, NAA15, NAB1, NACC2, NAGLU, NAGPA, NAP1L4, NAPG, NARF, NARS1, NAV2, NBAS, NBR1, NCAPD2, NCAPD3, NCAPG, NCAPH, NCBP3, NCOA1, NCOA2, NCOA4, NCOA5, NCOR1, NCOR2, NCR1, NDC1, NDE1, NDFIP1, NDRG3, NDST1, NDUFA10, NDUFB2, NDUFS1, NDUFS4, NEDD1, NEDD4L, NEDD9, NEIL3, NEK1, NEK4, NEK6, NEK7, NEK9, NF1, NFAM1, NFAT5, NFATC1, NFATC2, NFATC3, NFE2L2, NFE2L3, NFIA, NFIC, NFIX, NFX1, NHLRC2, NIPAL3, NIPBL, NIPSNAP3A, NKG7, NKIRAS2, NLK, NLRP12, NME8, NMRAL1, NNT, NOD1, NOD2, NOL10, NOP14, NPAT, NPC1, NPHP4, NPL, NPLOC4, NPM1, NPRL3, NR2C2, NR3C1, NRDC, NRF1, NRXN1, NRXN3, NSD2, NSD3, NSFL1C, NSMAF, NSUN2, NT5C3A, NT5C3B, NT5M, NUDC, NUMB, NUP153, NUP155, NUP188, NUP205, NUP210, NUP214, NUP35, NUP43, NUP50, NUP54, NUP58, NUP62CL, NUP88, NUP98, NUSAP1, NXPE3, OAT, OCIAD1, OGA, OGDH, OGG1, OGT, OMA1, OPHN1, OPTN, ORC2, ORC4, ORC5, OSBPL2, OSBPL3, OSBPL8, OSBPL9, OSCP1, OTUD4, OXNAD1, OXR1, PABPC1, PACRGL, PACS1, PADI4, PAG1, PAK1, PAK1IP1, PAN3, PANK2, PANK3, PAPOLA, PAPOLG, PAPSS1, PARL, PARN, PARP12, PARP16, PARP4, PARP8, PARPBP, PASK, PATL1, PAXBP1, PBRM1, PBX3, PCBP2, PCCB, PCF11, PCGF3, PCM1, PCMT1, PCMTD1, PCNT, PCNX1, PCNX2, PCNX4, PDCD10, PDCD11, PDCD6IP, PDE3A, PDE3B, PDE4D, PDE8A, PDHX, PDIA5, PDK1, PDLIM5, PDPR, PDS5A, PDS5B, PDXK, PEAK1, PEAK3, PFKFB4, PFKP, PGAP3, PGAP6, PGD, PGLS, PGPEP1, PGS1, PHACTR2, PHACTR4, PHC3, PHF20, PHF7, PHIP, PHKB, PHLPP2, PHRF1, PHYKPL, PI4KB, PIAS1, PIAS2, PICALM, PIGB, PIGH, PIGN, PIGP, PIGU, PIK3C2A, PIK3C3, PIK3CB, PILRB, PIP4K2A, PIP4K2B, PIP4P2, PIP5K1A, PIP5K1B, PIP5K1C, PIP5KL1, PITRM1, PKN1, PKN2, PKNOX1, PKP4, PLA2G4A, PLA2G6, PLAA, PLCG2, PLCXD1, PLEKHM1, PLEKHM2, PLEKHM3, PLPBP, PLTP, PLXNC1, PMM1, PNPLA1, PNPLA6, POC1B, POLD1, POLE2, POLI, POLL, POLQ, POLR2A, POLR3C, POLR3E, POLR3GL, POM121, POM121C, POU2F1, PPA2, PPARA, PPFIA1, PPHLN1, PPM1A, PPM1G, PPM1L, PPOX, PPP1CB, PPP1R10, PPP1R12C, PPP1R7, PPP2CA, PPP2R1B, PPP2R2D, PPP2R3B, PPP2R5C, PPP3CA, PPP3CB, PPP3CC, PPP4R1, PPP4R3A, PPP6R2, PPP6R3, PPWD1, PRC1, PRDM15, PRDM2, PRELID2, PRIM2, PRIMPOL, PRKAB1, PRKCB, PRKD3, PRKDC, PRMT5, PROSER3, PRPF39, PRPSAP2, PRR11, PRR12, PRR4, PRR5L, PRRC1, PRRC2C, PRUNE1, PSEN1, PSKH1, PSMA7, PSMB1, PSMB5, PSMD1, PSMD5, PSMD9, PSME3IP1, PSME4, PSPC1, PSTPIP2, PTBP1, PTBP3, PTCD3, PTDSS1, PTEN, PTER, PTP4A2, PTPN11, PTPN12, PTPN13, PTPN22, PTPN4, PTPN7, PTPN9, PTPRA, PTPRF, PTPRM, PTTG1IP, PUM1, PUM2, PUS7, PWWP2A, PXK, PXYLP1, QRICH1, QSOX2, QTGAL, QTMAN, R3HCC1L, R3HDM1, R3HDM2, RAB11FIP1, RAB11FIP5, RAB23, RAB28, RAB3D, RAB3IP, RAB4B, RAB7A, RABGAP1L, RABGEF1, RABGGTA, RACGAP1, RACK1, RAD18, RAD23B, RAD51C, RAD52, RAD54L2, RAD9B, RALBP1, RALGAPA2, RALGDS, RALGPS1, RALY, RANBP10, RANBP17, RANBP9, RAP1GAP2, RAPGEF1, RAPGEF2, RARS1, RASA1, RASA3, RASGRP1, RASGRP3, RASSF3, RAVER2, RBBP4, RBBP8, RBL1, RBL2, RBM12, RBM23, RBM25, RBM33, RBM39, RBM4, RBM41, RBM47, RBM5, RBM6, RBPMS2, RBX1, RC3H1, RC3H2, RCL1, RDH11, RDH13, RECQL5, REL, RELCH, RELL1, REPS1, REPS2, RERE, REV1, REV3L, REXO4, RFC2, RFESD, RFWD3, RFX1, RFX2, RFX3, RGCC, RGS10, RGS6, RHAG, RHBDD1, RHCE, RHD, RHEB, RHEX, RHOBTB3, RHOF, RHOT1, RIC8B, RICTOR, RIF1, RILPL1, RIN3, RIPK1, RLF, RMC1, RMDN3, RMND5A, RNASEH2B, RNF10, RNF103-CHMP3, RNF11, RNF111, RNF114, RNF115, RNF123, RNF126, RNF13, RNF144A, RNF145, RNF149, RNF170, RNF19A, RNF19B, RNF2, RNF216, RNF24, RNF34, RNF38, RNPEP, RNPS1, ROCK1, RPA1, RPAP2, RPH3AL, RPL14, RPL4, RPN2, RPRD1B, RPRD2, RPS5, RPS6KA3, RPS6KA5, RPS6KB1, RPS6KC1, RPTOR, RREB1, RRM1, RSBN1L, RSF1, RSL1D1, RSPRY1, RSRC1, RSRP1, RSU1, RTN1, RTN4, RTTN, RUFY2, RUNX1, RUNX2, RUSC2, RYK, SAFB, SAFB2, SAMD3, SAMD8, SANBR, SAP130, SATB1, SAV1, SAXO6, SBDS, SBNO1, SCAF4, SCAF8, SCAP, SCARB1, SCARF1, SCFD1, SCGB2B2, SCLT1, SCMH1, SCML4, SCNM1, SCYL2, SDE2, SDF4, SDHAF2, SEC11A, SEC14L3, SEC14L4, SEC16A, SEC22A, SEC22C, SEC23B, SEC23IP, SEC24A, SEC24B, SEC24C, SEC31A, SEC61A2, SEC63, SECISBP2L, SEL1L3, SELENOI, SELENOT, SEMA4B, SEMA4D, SENP1, SENP5, SENP6, SENP7, SEPSECS, SERGEF, SERINC3, SERINC5, SESN1, SETBP1, SETD1B, SETD2, SETD3, SETDB2, SETX, SF3B3, SFI1, SFMBT1, SFMBT2, SFSWAP, SFT2D1, SFT2D2, SFXN5, SGMS1, SGTA, SH2B3, SH2D3C, SH3BP1, SH3GL1, SH3KBP1, SHKBP1, SHOC2, SHPRH, SIDT1, SIK3, SIL1, SIN3A, SIPA1L1, SIPA1L3, SIRAL2, SIRT1, SIRT5, SKA3, SKAP1, SLAIN1, SLAIN2, SLBP, SLC10A7, SLC11A1, SLC11A2, SLC12A2, SLC12A6, SLC12A7, SLC12A9, SLC14A1, SLC15A4, SLC16A10, SLC19A1, SLC19A2, SLC20A2, SLC22A16, SLC22A23, SLC22A4, SLC24A3, SLC24A4, SLC25A13, SLC25A21, SLC25A24, SLC25A26, SLC25A38, SLC25A42, SLC25A43, SLC26A8, SLC27A4, SLC2A1, SLC2A13, SLC2A14, SLC2A9, SLC30A7, SLC30A9, SLC33A1, SLC35A5, SLC35D2, SLC35E2B, SLC35F5, SLC36A1, SLC37A3, SLC38A1, SLC38A10, SLC38A5, SLC39A11, SLC39A8, SLC43A1, SLC43A3, SLC44A2, SLC44A4, SLC45A4, SLC60A2, SLC66A2, SLC68A1, SLC6A6, SLC6A9, SLC71A1, SLC7A1, SLC7A6, SLC8A1, SLC8A3, SLC8B1, SLC9A1, SLC9A6, SLC9A8, SLC9A9, SLC9B2, SLC9D1, SLCO3A1, SLCO4C1, SLF1, SLF2, SLFN11, SLFN14, SLMAP, SLTM, SMAD2, SMAD3, SMAD4, SMARCA2, SMARCA4, SMARCA5, SMARCC1, SMARCC2, SMC1A, SMCHD1, SMG1, SMG6, SMIM7, SMO, SMPD4, SMURF1, SMYD3, SNRK, SNTB2, SNX1, SNX11, SNX13, SNX14, SNX2, SNX20, SNX27, SNX5, SNX8, SOAT1, SORBS1, SORT1, SOS1, SOS2, SOX6, SP100, SP140L, SP3, SPAG16, SPAST, SPECC1, SPECC1L, SPEN, SPG11, SPG21, SPG7, SPI1, SPIDR, SPPL2A, SPPL3, SPTA1, SQOR, SRBD1, SRC, SRCAP, SREBF2, SRPK2, SRSF3, SS18, SS18L1, SSBP3, SSH2, ST20-MTHFS, ST3GAL3, ST3GAL4, ST6GAL1, ST6GAL2, ST7, ST7L, ST8SIA6, STAG1, STAG2, STAM, STARD3NL, STAT5B, STAU1, STAU2, STIL, STK10, STK17B, STK24, STK32C, STK35, STK39, STOM, STPG4, STRN3, STT3A, STT3B, STX6, STXBP3, STXBP5, STYK1, SUCLG2, SUCO, SUGCT, SUGP1, SUMF1, SUN1, SUPT16H, SUPT20H, SUSD1, SUSD6, SUZ12, SWT1, SYMPK, SYNCRIP, SYNE1, SYNE3, SYNRG, SYPL1, SYTL3, TAB2, TAB3, TACC1, TACC3, TADA2A, TAF12, TAF15, TAF2, TAF4, TAF4B, TAF6L, TAF8, TAFA4, TALDO1, TANC2, TANGO2, TANGO6, TANK, TAOK1, TAOK3, TARS2, TASOR, TASOR2, TBC1D1, TBC1D12, TBC1D13, TBC1D14, TBC1D19, TBC1D22A, TBC1D22B, TBC1D23, TBC1D2B, TBC1D31, TBC1D32, TBC1D5, TBCD, TBCEL, TBCK, TBL1XR1, TBPL1, TBX19, TBX21, TCERG1L, TCF12, TCF25, TCTN1, TCTN2, TDRD3, TECPR1, TECPR2, TECR, TENT2, TENT4A, TEP1, TERF2, TESC, TET2, TET3, TEX10, TEX2, TEX264, TFAP4, TFDP1, TFDP2, TFG, TFPI, TFR2, TFRC, TGFB1, TGFBR3, TGS1, THADA, THAP3, THAP4, THEMIS, TIA1, TIAL1, TIMM22, TIMM23, TIMMDC1, TIPARP, TLE4, TLK1, TLN2, TM2D1, TM7SF3, TM9SF2, TM9SF3, TMBIM4, TMCC1, TMCC2, TMCO4, TMED2, TMEM106B, TMEM109, TMEM116, TMEM128, TMEM131, TMEM131L, TMEM135, TMEM138, TMEM164, TMEM165, TMEM181, TMEM184B, TMEM209, TMEM245, TMEM248, TMEM38A, TMEM39A, TMEM41B, TMEM50A, TMEM59, TMEM71, TMEM87A, TMLHE, TMTC1, TMTC2, TMTC3, TMX1, TMX4, TNFRSF11A, TNFRSF21, TNIK, TNK2, TNPO1, TNPO2, TNPO3, TNRC18, TNRC6A, TNRC6B, TNRC6C, TOLLIP, TOM1, TOM1L2, TOP1, TOP2A, TOP3A, TOP6BL, TP53BP2, TPCN1, TPM4, TPRA1, TPST1, TPST2, TPX2, TRABD2A, TRAF5, TRAK1, TRAK2, TRAM1, TRAPPC10, TRAPPC8, TRAPPC9, TRDMT1, TRERF1, TRIM11, TRIM24, TRIM26, TRIM35, TRIM58, TRIM62, TRIO, TRIP12, TRIQK, TRMT2B, TRNAU1AP, TROAP, TRPM6, TRPM7, TRRAP, TSC1, TSC2, TSEN2, TSHZ1, TSN, TSNARE1, TSPAN14, TSPAN5, TTBK2, TTC13, TTC17, TTC27, TTC33, TTC39C, TTC7A, TTI2, TTK, TTLL1, TTLL12, TTLL4, TTLL5, TTN, TTPAL, TUBA8, TUBGCP3, TUBGCP4, TUT7, TXNDC11, TXNDC16, TXNL4B, TYW1, UBA2, UBAC1, UBAC2, UBAP1, UBAP2, UBAP2L, UBASH3B, UBE2D2, UBE2E3, UBE2F, UBE2G1, UBE2I, UBE2J2, UBE2K, UBE2R2, UBE2W, UBE3A, UBE3C, UBE3D, UBE4A, UBE4B, UBN2, UBP1, UBQLN1, UBR1, UBR2, UBR4, UBR5, UBXN11, UBXN4, UBXN7, UCHL3, UGCG, UGGT1, UGP2, UHRF2, UIMC1, ULK2, ULK4, UNC45B, UNK, UNKL, UPF2, UQCRC2, UROS, USP10, USP14, USP15, USP22, USP24, USP25, USP3, USP30, USP31, USP32, USP33, USP34, USP36, USP37, USP4, USP42, USP48, USP49, USP6NL, USP7, USP8, USP9X, USP9Y, UTP4, UTRN, UTY, UXS1, VAC14, VAPA, VAPB, VASP, VDAC1, VDAC3, VEZT, VGLL4, VIRMA, VMP1, VPS11, VPS13A, VPS13B, VPS13C, VPS33A, VPS35L, VPS36, VPS37A, VPS37C, VPS45, VPS50, VPS53, VPS8, VRK1, VRK2, VRK3, VWA5A, VWA8, VWCE, WAC, WAPL, WBP2NL, WDFY3, WDFY4, WDHD1, WDPCP, WDR1, WDR20, WDR26, WDR33, WDR37, WDR41, WDR47, WDR59, WDR7, WDR74, WIPI1, WNK1, WRN, WSB1, WSB2, WWC3, WWOX, WWP1, XPNPEP3, XPO1, XPO5, XPO6, XPO7, XPR1, XRCC1, XRN1, XRN2, XRRA1, XXYLT1, XYLT1, YAF2, YEATS2, YIPF1, YIPF4, YIPF6, YME1L1, YPEL1, YPEL2, YTHDC2, YTHDF1, YTHDF2, YTHDF3, YWHAE, YY1AP1, ZBTB11, ZBTB44, ZBTB46, ZC3H14, ZC3H18, ZC3H4, ZC3H7B, ZC3HAV1, ZC3HC1, ZCCHC2, ZCCHC4, ZCCHC7, ZCCHC8, ZDHHC14, ZDHHC17, ZDHHC2, ZDHHC20, ZDHHC21, ZDHHC24, ZDHHC3, ZDHHC4, ZDHHC5, ZDHHC7, ZEB1, ZER1, ZFAND3, ZFAND4, ZFAND6, ZFAT, ZFC3H1, ZFR, ZFX, ZFY, ZFYVE1, ZFYVE26, ZFYVE27, ZFYVE28, ZKSCAN1, ZMIZ1, ZMPSTE24, ZMYM1, ZMYM2, ZMYM4, ZMYM5, ZMYM6, ZMYND11, ZMYND8, ZNF106, ZNF124, ZNF133, ZNF141, ZNF142, ZNF143, ZNF197, ZNF207, ZNF236, ZNF248, ZNF254, ZNF257, ZNF276, ZNF292, ZNF3, ZNF346, ZNF362, ZNF430, ZNF444, ZNF45, ZNF451, ZNF516, ZNF532, ZNF569, ZNF585B, ZNF586, ZNF587, ZNF608, ZNF609, ZNF611, ZNF623, ZNF638, ZNF644, ZNF652, ZNF680, ZNF707, ZNF726, ZNF766, ZNF778, ZNF789, ZNF79, ZNF81, ZNF827, ZNF875, ZNHIT1, ZNRF1, ZNRF2, ZP3, ZRANB1, ZRANB2, ZSCAN25, ZSWIM4, ZSWIM6, ZW10, ZWILCH, ZZEF1
